Paper: PMC2783729
Gene lists read by software from the paper's tables and supplementary files (Rummagene). Names were converted to human gene symbols, whatever the organism studied; row order is not kept.

Column: v1.xml-Table_2-Gene
Genes (14): TECTA CCDC50 SLC17A8 COCH GSDME ACTG1 TMC1 WFS1 KCNQ4 GRHL2 COL11A2 MYO7A EYA4 POU4F3

Column: v1.xml-Table_2-Locus
Genes (11): EYA4 GRHL2 TMC1 GSDME COL11A2 POU4F3 SLC17A8 P2RX2 MYO7A COCH CCDC50
